Paper: PMC12467617
Gene lists read by software from the paper's tables and supplementary files (Rummagene). Names were converted to human gene symbols, whatever the organism studied; row order is not kept.

Column: biology-14-01168.nxml-Table_1-Human_Gene
Genes (18): KCNN3, TPH1, CRHR2, FAAH, HTR2A, DPP4, ADIPOR1, CRHR1, SLC6A4, HTR2C, OPRM1, PRL, NUCB2, HTR1A, SLC6A3, TTR, CCK, DRD2
